Source: Rummagene, which extracts columns of genes from supplementary tables. Genes are given as human symbols even where the study used another organism, and not in the table's order.

Genes (25): ACSL1 ACTB AGPAT2 AGPAT4 CDS2 CRLS1 CTSK ENPP2 FADS3 FAS GPAM GPAT4 GPD1 LPIN1 LPIN2 MMP9 OSCAR PLA1A PLA2G4A PPARG PTPMT1 SCD SQSTM1 SRC SREBF1
Column: ADVS-12-2406359-s001.pdf-6-Gene

Paper: PMC11923997
